Paper: PMC12702538
Source: Rummagene, which extracts columns of genes from supplementary tables. Genes are given as human symbols even where the study used another organism, and not in the table's order.

Column: 1349-7235-64-22-3257.nxml-Table-Unnamed_0
Genes (8): ARID1A, CDX2, MUC1, MUC2, MUC5AC, MUC6, SMAD4, STK11
